Gene lists read by software from the paper's tables and supplementary files (Rummagene). Names were converted to human gene symbols, whatever the organism studied; row order is not kept.

Genes (7): CDH1 CDH2 GAPDH MMP2 MMP7 MMP9 STAT3
Column: ott-8-2989.nxml--Gene
Caption: (Applied Biosystems). GAPDH was amplified as an internal standard. Primer sequences are listed in **Table 1**  The primers used for real-time PCRCDH1CDH2VimentinSnailZEB-1MMP2MMP7MMP9STAT3GAPDH

Paper: PMC4621199
